Paper: PMC2631441
Source: Rummagene, which extracts columns of genes from supplementary tables. Genes are given as human symbols even where the study used another organism, and not in the table's order.

Column: v1.xml-Table_2-Symbol
Genes (65): AMHR2, CCL15, CCL16, CCL7, CCL8, CCR1, CCR4, CD3G, CDC25A, CIITA, COL1A1, CSF3, CXCL13, CXCL5, CXCL8, CYSLTR1, FADD, GSK3A, HAVCR2, ICAM1, IGFBP3, IKBKE, IKBKG, IL10, IL10RA, IL10RB, IL13RA2, IL15, IL15RA, IL17A, IL1B, IL20, IL3, IL4, IL5RA, IRF1, JUN, LAG3, LAT, LEP, LTA, MAF, MAP2K7, MAP3K2, MEF2A, MEF2B, MEF2D, MIF, MYDGF, NCK2, NELFCD, NFATC2IP, NFKBIB, NFKBIL1, PDGFB, RFX1, RFX2, SMAD7, SMAD9, SOCS5, TGFA, TGFB2, TNFAIP3, TXLNA, TYK2

Column: v1.xml-Table_3-Up-regulated_Genes
Genes (18): CCL19, CCL21, CCR2, CX3CR1, CXCL13, FASLG, GDF10, GDF5, IFNA2, IL16, IL19, IL20, IL22, IL25, IL4, IL5, LTB, TNFSF10

Column: v1.xml-Table_3-Unnamed_3
Genes (10): CCL11, CCL18, CCL20, CCL7, CSF2, CXCL14, CXCL2, CXCL8, IL1B, IL6
